Source: Rummagene, which extracts columns of genes from supplementary tables. Genes are given as human symbols even where the study used another organism, and not in the table's order.

Genes (2014): KPNA3 BBS2 CHEK2 KCNA5 CLGN DST DDX59 CEND1 ALDH8A1 KIF1A ARB2A URAD VGLL2 RBM42 PRR14L AMOT AGXT2 RHOBTB3 ICOS ASB18 ANGPTL6 TAF5L TMOD4 FUOM STAC3 BPI SLC22A7 NCAPG NR0B2 RLBP1 SOX6 GNRHR PI3 INSR KPNA5 SYT1 PRKAG3 LGR4 CAV3 PMP2 MTG2 PLAC8 CLMN DUSP26 ZNF831 TAT MAPK4 SEZ6L2 PROP1 SULT1C3 F11 PCK2 BEGAIN RUNDC3A MUC13 BHLHE40 SERPIND1 TRPC7 PLD4 CDKL2 C1R SATB2 ATP5F1E GZMB SDR16C5 MYADML2 UFL1 LRRC49 ACTL6B ALPK2 PPP1R27 RWDD2A MYOM2 ANK3 LEAP2 WASF1 ATRX APOH CCDC154 COLEC11 SLC38A11 CYP2C19 HOXC9 DNAAF6 PLAG1 HSF2 NMNAT2 SIX3 CRYBA4 CEP72 CACNA1A SNTG1 PPM1K TDP2 ACTA1 KCNIP4 CSF1 KLF4 NRIP3 KLRF2 HGD NTN5 UPF3B MYH7 DSCAM ROS1 TGS1 RIPPLY1 KCNA7 KCND1 ITPRID2 FGA PTGS2 CCL11 H4C16 HOXC8 SIRPA SARM1 GBP4 SMYD1 TBC1D8B IQSEC2 TRIM28 NCALD IZUMO1 ABCG1 YIPF6 ASPDH LIN52 HSD11B1 TFF2 SCN4A NAP1L1 TRDN NFE2L2 RERGL GPC3 SLC38A4 MYF6 RORB GYS2 PEG10 ADAMTSL2 OGDHL FOLR1 DPYS RHOF TTF1 KCNQ2 TRIM36 ABCB4 EPS8L1 GPR155 RILPL2 CACNG1 C4A CASQ2 NR5A1 SOX9 ANXA13 MBNL3 PQBP1 RAP1B JPH3 CKM TMEM117 SLC6A16 HOXC4 FBXL16 WNK3 AQP9 NRXN2 SERPINA1 CCL25 PRR32 NAGK GHRHR DYNLT2 IGSF1 NUDT8 NETO2 RELN AXL COMMD6 SPEN CFAP91 SLC48A1 MOCS1 TPM2 ZCCHC8 TRIM7 SNAI1 HDAC8 LRRC2 HUWE1 ASGR1 GLIS3 GPX2 CYYR1 KLHL23 MS4A13 FGGY KLHDC8A SMC1A TMEM63C MBL2 STK32C SNAP91 KLHL40 TENM4 SULT2A1 IRF5 UBXN2B PROZ GRIK2 SSBP2 ZNF286A CSAD F13B TRIB2 GCNT4 DUSP29 RIBC1 PCDH19 DMRT2 ERN2 NFIB BHMT2 GPR157 NALF2 HP RTN2 SCD HSD17B6 SLC26A8 LRRC63 NFAT5 LRRC3 MDGA2 CHRDL2 CELF3 MCM3 COL19A1 KLF15 LPIN2 SERPINB6 CAPN6 NXT2 LARGE1 PYY ITIH2 MSX1 MB TMPRSS15 PPP1R3A YAF2 BLNK RBM41 TFE3 OGT DHRS7C A1BG CA14 MAD1L1 AGR3 ASIC4 PAH LCT STIM2 GADD45G SERPINA11 GPAM CA8 NEK11 ASAP1 DCX FUT9 ELOVL6 APOF PM20D1 TENM1 MANEA TRIP11 MMP19 IRF8 BST1 APOA2 FHL5 C19orf38 HOXC10 ABCA1 NKAIN1 BEX2 YBX1 DIRAS3 RTN4 JDP2 CD177 GUCA2A PGLYRP2 TUBB2B SLC17A3 IRS4 AIFM3 BDH1 HAO1 MAGED2 KDM6A SERPINE2 HOXB7 GDAP1L1 FGF7 HSPB3 EFHC1 NACAD TMEM158 EPAS1 ZNF37A FGF2 ENO3 MZB1 APOC2 MYB SOAT2 ISX AURKA VEGFC FN1 USP49 GNS PAK3 ZNF219 PPP2R2C NTM IGLL1 IRGM CA3 IQSEC3 PRCD DDO CCDC181 ZHX1 SPDEF RHBDD1 IGF2 SLC16A2 NR2E1 NME9 MYLK2 PEBP4 WDR75 STRA8 ABCB1 FSTL4 CALML6 LTB ATG10 HIC1 ATP2A1 RAB21 APOA5 PARVG HVCN1 F12 WNT4 RASGRF2 FBXL20 ADH6 FTCD KCNB2 FAM241A ITPR1 TEKT3 HMGN5 PTPN13 TMEM35B PRKG2 CYSLTR1 ADAMDEC1 RESP18 RPL39 GPRASP1 NRF1 TEF SYAP1 DAO TTC36 C1S F8 RPL17 TFDP2 KCNJ11 APP HMCN2 APCS CGA HIVEP2 FAM13A CHRD DNAI7 FILIP1 UNC45B TRARG1 SLC6A15 RREB1 CCDC83 TET1 SERPINC1 RRAGB RAB23 RRAD ACSS3 STX1A HIF1A E2F1 ZMYM4 POPDC1 UGT1A1 FDPS PIBF1 ZNF300 CREB1 COX6A2 CAB39L NOS2 HSD3B7 NXPH2 UBQLN2 FHIT MAPDA OLFM1 NOSTRIN NIPAL2 SVIL CNTNAP5 GDF2 CABP1 ACTC1 FTSJ1 NRAP BMAL2 TBX6 DPEP1 ANKRD2 CARM1 KIF17 CAPN3 SCN1A AMBP NPHS2 SMAD4 KRT19 LECT2 CLEC6A XYLB ABI3BP SOX2 ASPH BRSK1 ADAMTS13 SPIN1 ADGRA2 MNS1 CDC25B PRAP1 BIN3 ANGPTL3 APOOL FASN FAM120C MRTFB KDM5C HRC GUCA2B S100A13 GABRB1 SERPINA7 AHCYL1 C3AR1 LIPC CDH13 SCIN ELMOD1 GLTPD2 NEFL ERRFI1 FAM229B C1RL CHCHD7 DGKQ GRIN1 RAB3C VPS4B PBDC1 PIGV NF1 CHMP5 EML6 SPMIP2 NELL2 CACNG7 SLCO1A2 MFAP4 FAM227A KCND3 WTIP MYBPC2 SERPINA10 GABRB3 SMAD3 NDUFAF2 RBFOX1 ROCK2 PDZD11 MYO1A MAP1A PICALM ANKRD40 STMN3 CHRNG KIAA1614 MRAP CAVIN4 RETREG3 MED13L MSN TRMT9B TSG101 ME3 PPIF COL22A1 LGALS12 MYOZ1 MEF2C HHATL CYP11A1 ARMCX5 SLC7A9 RGS9 TMEM219 LRIG1 ARID5B INTS2 LANCL2 WDR31 POPDC2 TUBG2 AGR2 CACNA2D4 ERP27 ZNF689 STEAP4 ADGRB3 CDK1 ATG7 AP3B2 TBX19 EED AMMECR1 ABI2 TTC9 KCNJ5 SLC25A34 PLPP2 AGMO NR4A3 AFF1 UNC13A STAT3 TRPC5 RTP4 KIF5A MTHFR OVOL1 ANK1 CLEC1B ETV1 SEZ6 MYL2 C5orf24 PITX3 RUNDC3B ADO MYL3 MAPK8IP1 GZMA FABP9 RHOH FOLR2 LAD1 ZC3H7A RILPL1 MAGEH1 EPHA3 EMP3 PFKFB4 ITGA3 DNAJB13 TNMD SLC24A4 FAM169A DTWD2 MUC5B ZNF148 KIF5C GABRB2 OXT CAND2 CCNJ SLC24A2 MRPL14 MEGF10 RPL12 ATP5MK DNAI4 PHF8 FGF13 RCAN3 MYCN MTCH2 EDNRB TBX18 ART1 SUV39H1 SCG3 CLVS1 ZNF527 MDN1 C1QTNF12 SETD1B COL4A6 ATP6V1H NGEF ENO2 MNX1 JAML CLEC16A FLNC SUB1 TNNT1 SYK PEX11A WNT16 PSMD11 LYPLAL1 GC SYCE2 SLC44A5 ADAMTS2 DNAJC10 FADS2 SIGLEC1 PRKN TMEM253 CES1 APOC4 RWDD3 ZNF516 CDKL4 LAMB1 PSME4 C7 AUTS2 TM4SF20 TMT1A PAQR8 VSIG1 HRG APH1A CUL2 MASP2 ZBTB16 NEK10 ZWINT SPMAP1 LY75 MT1E ANPEP SIDT1 RUNX1 LZTR1 HKDC1 CFAP96 CDH9 IKZF2 FRZB MOB3B SNPH CFAP20DC ATF6B SLC4A8 ITGAE CD84 GTPBP4 HAAO SORT1 SYT10 UCHL1 PNMA1 ZNF239 WDR27 MYOD1 ASTN1 RYR3 PLCB3 ACADL PCSK5 TMUB1 CROCC2 CPE RNF180 FAM216A CYP2E1 SRPK3 VOPP1 MYO7B ZNF804B NIPAL3 SLX4IP PLA2G7 C19orf47 C10orf90 F2 FOXJ3 SSC5D ARHGAP36 NEFM GNB3 DLG3 MAGT1 IL33 TAF9B GHSR CLDN2 IDUA DIAPH2 PRSS2 CELF4 THRSP COL1A1 GSTZ1 MEF2B SPIN2A NTS DNAAF9 MYO18B SLC17A4 IRF3 ABCB7 CRISP3 HPRT1 GNAS CYCS CXCR3 ETV4 PGGT1B NFE2L1 S100A4 FFAR3 CACNA1S DMAC2L ATP7A VIPR2 CRY1 CRP SYTL2 CD24 SLC17A1 GPR174 NFIA GSN SLCO1C1 GALNT5 HOXA10 CALY SCN4B NT5C1A TMEM132B SPINK4 APOB VIP ETV6 NFATC4 BMP3 PRMT8 COLQ IL1R2 HBP1 RXFP1 AHR PEG3 TSR2 CREB3L3 LRP1B TIGIT UBE2J1 NMRK2 KRT20 SELPLG FLI1 GABRD GRM7 IGFALS TTC12 SLC22A2 ATXN10 RPS4X MN1 TSLIG3A LIFR SLC25A27 ADH4 RAB37 FSTL3 XIRP2 EBP DRC9 ABCB9 ACSL6 PLG ANAPC7 FABP2 RIMBP2 WAS IL17RB NALF1 APEX2 LYPD6B DLGAP1 PORCN ELF1 FBXO5 DGKG HS3ST5 KCNH8 MYT1 MT1A CAMK2A DNER FBXO40 KMO NCOA3 PGK1 LHB CDC25A TEX14 CDH18 FGF16 PLA2R1 ATP1B4 TSPAN1 EHHADH MGAT3 CTXN3 LRRC30 ACTN3 HSF1 LHCGR SYT11 GATA1 ASIP POLR3A SRSF5 FAM161B SLC4A4 LRP8 ADCK1 CDHR2 UCP3 TYROBP NR2F1 CDH4 ACMSD STXBP6 DSC3 AMN ENKUR DIRAS2 TAFA1 B3GNT7 C2 CCP110 SLC6A14 RERE CA1 ERAS KIAA1755 CFP FMO3 FRMD3 GAST CCNA2 MAP9 HDAC9 IGFBP1 LEF1 CCKAR DACH2 TMC2 NAIF1 TECRL RNF6 SEC16B CCDC42 TNNC2 ZNF180 CLIP1 ZEB2 PRDM16 ATP2A3 PDE4C CCN2 PRR15 ANG PRICKLE1 BEST3 NEK7 SCD5 GPR173 PROC MYL1 PCBP3 CMPK1 RTL9 ITIH1 TANC2 CIMIP1 TIMM17B RELA LHX3 ANKRD13B TDO2 AGXT HAPLN3 STIL GADL1 GRIA2 CYP3A5 MANBAL G6PC1 CHI3L1 NMT2 SDCBP NAALAD2 COLEC10 DQX1 ASB5 CHST7 MSRB3 CAPG TAFA2 MICAL2 RAD54L MME PDE1B MYT1L FKBP5 TBX15 SYNGAP1 IDO2 GPA33 NDUFS1 TRIM31 EFNB1 B4GALNT2 TFCP2 GALNS PIPOX NSUN7 LEP TUBA1C JUN TTC21B HNRNPUL1 GDPD2 FRK TRIM40 CD1E RD3 RRS1 MTCL1 DGKD RAX ASB16 COLGALT1 NFKB1 PIP5K1B PYM1 ST18 RUNX2 ZEB1 GINS2 SOX5 DLX4 NEB ARL6 EFCAB6 ADGRG7 AQP1 MAP6 SLC2A2 CASK ABCC9 GIMD1 DCUN1D4 CHST8 ACTG2 ZCCHC17 PPP1R1A CARD14 PTGR1 DNAAF4 AXDND1 MYL6B SMOC2 MCHR1 GTSE1 WDR7 PERM1 INHBE MUSTN1 POU2F1 PCSK1 ALDH1L1 LIPE LY6H PAX7 CD248 ANKRD1 SEC14L4 INA ZNF674 PPM1H ACSL4 BBOF1 MYC BCOR ZFX MFSD2A ZSWIM6 MALSU1 TMEM182 FA2H ME1 ACACA PTPN7 CLSTN3 RPS23 KCTD17 ATP1A3 KCNE4 ITLN2 GCGR PSKH1 NCOA1 SLITRK6 RSPH1 SF1 TTN NGFR ATG4A DOCK1 GLYATL3 SMTNL1 PENK GPR26 LDHC PTBP3 ADM TBATA ADAM33 EXT1 RYR1 STAMBP CRYM POF1B FYB2 SP1 RBP2 TMPRSS4 HMGB1 PRODH2 CEP20 DGLUCY S100A14 KHDRBS3 SLIT1 SMG1 PAPPA KLHL38 SP2 CHIA IWS1 KCNT2 RGS16 TECTB PLTP PSD4 SLC13A4 SRR CYP7A1 LMLN CYP7B1 KEL SURF6 FAM184A ATP1B2 SLC4A5 AHSG OSGIN1 FABP3 EEF1A2 DOK1 TMCO5A PPARA MANBA TMEM98 SH3BGRL CPN1 CDX2 OXER1 ALOX15 THBS4 SALL2 THPO R3HDM1 TREM2 SLC16A3 ANGPTL8 USP53 TP53 OTOP3 TCF4 KLHL1 SYT14 MAP2 ZNF331 GH1 TAF1B GUCY2C PI16 PTGES B4GALT6 DDX31 RTL5 CHRNB1 MSTN CLCN5 SLAIN1 OR6S1 OAS2 MEST FHL3 ARR3 CDNF SLC5A1 GRID1 FEZ1 C2CD2 PLIN1 CLOCK VIT MYL11 ETV5 MAOB GMNN CCNB3 USP20 MAP2K5 NEURL2 ANGPTL7 ULBP3 LRIG3 CD14 NFYA CPB2 POLR3B GSTP1 SLC10A1 A2M ALDH1A3 PIK3C2G SPON2 PGM5 THOC7 BARX2 CDX1 BRWD3 RLIM XIRP1 EHD4 AVP SCML4 MGAT5 ARG1 ATP2B2 TFAM LIN9 SBK2 FHOD3 TWIST2 BTBD8 TBC1D25 SFRP5 SI ARPP21 HHEX NRCAM NEDD4L SYNE4 DRD2 FGL1 NUF2 HPX ISLR SPP2 PLXNA4 SGCG SLC9B1 ZSCAN21 ADGRA1 HELLS NELFE CYP4F2 FBXW9 DIO1 SULT1E1 GNL3L ALAS2 MAGED1 ALG13 ONECUT1 C3 JAG1 IER3 PNMA8A HEPH FGG SEMA3A EPHB1 XRRA1 MEIS1 SLC35A2 TMEM54 ZNF653 FGB SFTPA1 RRAGD SLC46A3 IGFN1 BCL6 FABP1 VPS35L SCN3A BCL9L CPT1C TFPI2 SNX29 GBA3 FAIM2 RERG KLKB1 BCL11A TRIM54 SGSM1 LRRC73 TBL1Y JCHAIN C3orf52 NDP ITGB1BP2 TCAP HJV ST8SIA3 HES1 DGKB SCG2 KERA TNFAIP2 E2F4 ZNF711 PDYN RHBDL2 CABLES1 ATRN ACOX3 DOK6 PAX4 DNASE2B PNOC MYH2 KLF8 POU1F1 CCDC170 HCN1 BCL2L14 RNF130 TSHB UGT8 TTBK2 PMF1 LMOD3 FMO1 TIMP1 MS4A10 ESRRB MYOZ3 TTC22 MYH1 ADORA2A CD96 TMPRSS5 NTNG2 MMP24 CEP135 SREBF1 GRIA3 PYGO1 CRMP1 RBM38 MARF1 RASA2 GRIP1 ASPG COX16 NINJ2 IRX3 GSTM4 PTCH1 CTNNA2 ZDHHC15 BEND5 KNG1 ICA1L PRRX2 WT1 BACH2 IL2RG PACSIN3 FRMD4B TARS3 MYOM3 PCMTD1 TSPAN17 PHKA1 KCNIP1 SERPINA6 STK36 OTUD5 ROR2 SST STRAP TMEM135 RP2 KLF6 MLIP PDE6B KCNK12 MLANA PPP1R9A ENPP3 ALDH6A1 EVI5 SMTNL2 PHLPP1 CCK FCGBP DPP6 SLC16A7 DGAT2L6 LGMN EDA2R TMPRSS6 PLA2G2A INHBC CACNB4 XKR4 ST8SIA6 EPHB3 KIFC1 CHRDL1 SLC22A1 KLHL41 APOA4 PSMA5 PNLIPRP2 C12orf75 ASIC2 MND1 TMEM164 ZBTB11 PLAGL1 NR1D1 SLC8A3 TEX11 TMEM176B ABL1 SEMA4A P2RX7 SNRNP35 LRRC38 TPSAB1 CITED1 LTC4S GSDMC TMEM52 MYOZ2 SYN1 VXN LYNX1 LMOD2 NLRP6 HAMP EXOC3L4 TNNT3 CACNG6 PGAM2 ADCYAP1R1 CACNA1H ALOX5AP LAMC2 LYPD8 TMEM130 BTNL2 OPCML CUX2 DGKK PPARG THBD HOXA6 RIMS1 HOXA5 USH1C DLGAP3 KIF22 CEACAM20 HSD17B13 TRIM55 SLC5A4 TMC5 NRG1 PFKFB1 IL1RN USF1 RAD21L1 ZFP64 SLC25A47 STAT6 GPT2 PITX1 HSD17B10 CENPU CHRNA5 TNFSF8 NKX2-1 GIP NYAP1 SMPX PHLDB3 PROB1 RPS6KA6 RGS7BP MARCHF4 SORBS3 FUT2 C19orf81 ATF6 SRRM3 NOL4 TMEM39B CLRN3 MTBP CYP4F8 UPB1 ASB12 RNASE4 MYOG CNIH3 ACTN2 RET C9 KCNE5 HES6 CNMD BCHE NXNL2 VWA5B1 HAL MYBPC1 COL4A5 LYZ ZNF35 CRABP1 PTPRN CYP8B1 SLC44A1 STAG2 WDR13 TNNI1 TMEM176A HOXA9 ARRDC3 CHD5 SLC1A2 SARNP GLI3 GALNT13 TTR CHM ZFPM2 ZNF274 TEAD4 EIF4ENIF1 CREM SLC4A3 ATP1A2 SYNDIG1L PPP1R3F IDS BAIAP3 PYGM ARHGAP1 SLC13A5 PCSK1N SAXO2 C2orf72 ADAM23 SPINK1 CHGB VSIG4 PMS1 MZF1 SMARCA4 NKAP TUBB3 CCDC22 PLK1 ARID3A SYP BCO1 ELAPOR2 UPP2 SMCO1 RAB27B MAGEE2 PROM1 REG4 ACSM2A SPECC1L LGALS2 PLPPR1 ALB ZMIZ1 LRRC4B ABCB11 PLEK SYN3 TTC28 ISG20 DOCK7 HSPB7 SLC28A2 SULT4A1 ZIC1 PLEKHM3 THSD7B OIT3 LHFPL1 STK33 ADGRE1 QPRT SLC30A10 NFE2 SYPL2 CA5A TP63 MDFI DDAH2 CFI MAPK8IP2 DDX1 ADPRHL1 IGFBP4 MELTF SLC44A4 BRINP3 ODAD3 HSPA4L HOXA3 KSR2 DIP2C LPAR4 MAMSTR PPM1J DNAJC27 MYPN TCN1 TRIM72 TNNC1 CADPS OLFM4 JPH2 MARCO PITPNB CORO2A C8A NHSL2 PRKAR1B LRG1 RPL24 TMEM179 VTCN1 OLA1 RHCG LEMD3 MARCKS HAO2 TXLNB FBP2 PCSK2 MID2 GATA2 EPS8L3 PIM2 SLC15A3 ARPC1B APOL6 TRIM63 DCAF16 OIP5 MMP1 MYOT MAPK10 GUCY1A2 CASQ1 APLN THNSL2 PLBD1 FOXM1 PATJ DAPP1 BMP2 GRM3 MAOA CDC37 CDH22 ZBTB7B KLHL20 KLHL33 BCAT1 COX7B SLC25A48 ZBTB20 NRSN1 GRAMD2A AKAP6 TRPM8 SRL IKZF1 PON1 C8B PLA2G4F CHRNA1 ZBTB12 HABP2 PLS3 SERHL2 TGM3 RPS20 TRAM2 SCG5 ERCC6L ABCA2 C8G RUNDC1 APOLD1 NOBOX PLB1 PANK2 VIL1 HDHD3 SLC17A2 CEP97 HMGA2 ITIH3 KAT2B FXYD7 CFAP144 PLN CERS6 DVL2 NDUFV1 DIAPH3 JPH1 CLCA4 EDN3 TAL1 CHD7 MGAM FREY1 IL1R1 FOXA2 HTRA3 HTR4 IQCH SERPINF2 INSIG1 POPDC3 C1orf87 GLDC RUNX3 KLHL34 TRAPPC9 SLCO4C1 PRIMPOL EDA LRRC39 KIF13B CLDN9 TMEM68 ANGPT1 SDS MYMK SAA4 FAM216B PLOD3 MS4A18 AFF2 ARHGAP15 RAP1GAP ACACB MLLT3 GAS2L3 ZNF384 DOK5 CYP1A2 NEXMIF HHLA2 EHF TSBP1 CTSZ TMEM218 UGT3A1 FUNDC1 CLCN1 ZNF445 CUX1 SLIT2 ATP8B3 HLTF HMGN3 S1PR3 WFIKKN2 PRDM7 CLEC2A ATP10B APOBEC2 PHKG1 CD68 PDLIM2 TGFB3 SMIM24 MBP MYO10 ECHDC2 TMT1B RPL3L AFM MAT1A HPD MAP3K8 MMD2 XPC RNF122 KLK1 RGS10 HDAC6 NINJ1 TSPAN6 LTBP1 S100A12 E2F6 IRX5 TMEM59L P2RY10 E4F1 GRK4 CCL21 SGCA BCL2L15 ADAMTS14 PAX8 UVRAG AKAP4 CPN2 CSRP3 PIGR LAMA3 FSHB SAMD5 SHTN1 SOST LHX2 IGBP1 ITGA4 RNFT2 SRPX2 C1orf116 ANO5 ATR BHMT DCDC2 ADAMTS4 DES ZNF526 REG3G SAA1 VSTM2L ATF2 RBM20 FGD1 SNAP25 UNC80 AVIL TF ZNF311 PRKCB APPBP2 PLEKHG5 SRGAP3 PPP1R14C RAPSN GRIN3A BAALC KBTBD12 C10orf71 NALCN PRL CDCA7 TMED2 ZNF484 ACOT12 C8orf48 ZNF25 B3GALT2 CAPRIN2 GRHL1 CTNND2 CCDC60 RASSF6 ILDR1 CYP2S1 FAM171B PSMD10 HIVEP1 CAPS2 TMEM35A QTRT1 FAM110B STAT2 MOK SLC25A15 ARMH4 ACSL1 SNCA DNAJC6 SEPTIN6 TMEM120B MISP RPGRIP1L COL9A1 MYF5 YIPF7 TEX35 SPTSSB TRPV6 MANSC1 ZKSCAN7 CMC2 FMNL2 MIPOL1 ITPR3 NR3C2 SRGAP1 SYT13 CSMD1 TMPRSS2 GPRASP2 RBP7 COL4A4 PTAFR DRC12 LHFPL3 ELOVL2 TMEM190 ZNF688 SLC2A6 AQP8 JSRP1 GRIK5 FAM81A ABCC1 ITIH4 PCDHA13 FADS6 GLP1R LGI1 MSRB2 C1orf167 TOX CCDC190 HOXA7 WIF1 F9 SYNPO2L DZANK1 PLA2G2C SHC3 LYN NLGN3 FETUB CFAP119 VTN PPP4R2 GSC PRND DIPK2B SLC9A9 OTX2 TGIF1 RBBP8 ANKRD42 JUP TFAP2B GATA3 SYNGR1 ZNF75D AMPD1 ST6GALNAC6 SH3D19 SHROOM4 FBXO2 UPRT SIX6 FICD M1AP MIS18BP1 ABCC6 DLX3 GABRR2 CLEC5A ANKRD23 USP27X ABRA STRN LY6E STAB2 FECH SNTB2 SYT5 MACO1 RAET1G DMGDH TNNI2 ONECUT2 SPATA2L PGPEP1L TNFRSF8 GRIPAP1 CIITA CXCL14 CLCA1 TFR2 KCNJ12 FCGR2C LDB3 P2RY6 HNF4A HOXC6 DBP VRK2 COL11A2 PES1 RBP5 GYS1 NPTX2 ECEL1 DPT CMYA5 SNRNP40 LINGO1 CDH3 RNF4 MTMR7 AKR1D1 CHIC1 ETS1 SENP7 TENT5C ZFHX3 FGD3 BEX5 GXYLT2 NUDT10 TFF3 EDIL3 CD320 ZNF385B SLC9A7 ADIG CYP1A1 SMAD2 CINP ZNF81
Column: pone.0152274.s002.xlsx-Attrib-Unnamed_6
Caption: 633 DE genes across all tissues in the low versus high RFI sire groups (**S2 Table**)  Position, mean expression, and fold change for differentially expressed genes (DE), tissue specific genes (TS), transcription factors (TF), and genes harboring GWAS SNP (SNP).Genes are ordered by tissue of highest expression and mean expression in that tissue.(XLSX)  Click here for additional data file

Paper: PMC4809598
